Source: Rummagene, which extracts columns of genes from supplementary tables. Genes are given as human symbols even where the study used another organism, and not in the table's order.

Genes (15): CDKN1A, CDKN2A, E2F1, E2F3, ERBB2, ESR1, FOXO3, HGF, MYC, MYCN, NUPR1, RABL6, RB1, TGFB1, TP53
Column: rcmb.2019-0395OC.nxml--Upstream_Mediator
Caption: to have increased activity in COPD HBEC on COPD scaffolds compared with normal scaffolds (**Table 4**)  Upstream Mediators Predicted to Have a Changed Activity in COPD HBEC on COPD Bronchial Scaffolds Compared with Normal Bronchial Scaffolds after 7 Days of Differentiation, Based on the Expression Pattern of Differentially Expressed GenesMYCMYCNESR1RABL6E2F familyβ-EstradiolHGFE2F1VEGF familyE2F3ERBB2FOXO3CDKN1ARB1MIRLET7ICDKN2ATP53TNFαNUPR1TGFB1

Paper: PMC8399573
